Paper: PMC12120011
Gene lists read by software from the paper's tables and supplementary files (Rummagene). Names were converted to human gene symbols, whatever the organism studied; row order is not kept.

Column: 43856_2025_911_MOESM2_ESM.pdf-0-Marker
Genes (7): B3GAT1, KIR2DL1, KIR2DS4, KIR3DL1, KLRC1, KLRF1, NCAM1

Column: 43856_2025_911_MOESM2_ESM.pdf-1-Marker
Genes (10): CD160, CD38, CD55, CD8A, DPP4, KLRF1, LAIR1, LY9, NCAM1, PECAM1

Column: 43856_2025_911_MOESM2_ESM.pdf-2-Marker
Genes (5): CD151, CD9, ITGA1, KLRF1, NCAM1
